Paper: PMC9015535
Source: Rummagene, which extracts columns of genes from supplementary tables. Genes are given as human symbols even where the study used another organism, and not in the table's order.

Column: CYTO-101-220-s001.docx-0-Antigen
Caption: the COVID‐19 Child Health Investigation of Latent Disease (C19.CHILD) Hamburg Study, registered at clinicaltrials.gov (NCT045**3**)  Appendix S1: Supporting Information  Click here for additional data file
Genes (10): CCR6 CD27 CD28 CD4 CD8A CX3CR1 CXCR3 CXCR5 IL7R PECAM1

Column: CYTO-101-220-s001.docx-1-Antigen
Genes (10): CD14 CD19 CD27 CD38 IL3RA IL7R KIT KLRB1 NCAM1 PTPRC
